Gene lists read by software from the paper's tables and supplementary files (Rummagene). Names were converted to human gene symbols, whatever the organism studied; row order is not kept.

Genes (49): PDZD7 SLC26A4 GSDME CDH23 LOXHD1 EYA4 SOX10 NLRP3 TECTA USH1G MYO6 SIX1 MYH14 MPZL2 NLRP12 STRC SOX9 MYO7A ATP1A3 TPRN CLCNKB ACTG1 OTOG TMPRSS3 WFS1 PTPN11 GJB3 OTOF TRIOBP COL4A4 POU3F4 SMPX MCM2 SLC26A5 CLDN14 EFTUD2 MYO15A GJB2 TMC1 GRHL2 POU4F3 NF1 OTOA TJP2 KCNQ4 OPA1 COL4A3 USH2A DIAPH1
Column: 41598_2021_99007_MOESM1_ESM.xlsx-Table_S1-Unnamed_4
Caption: (Fig. 1)22. Sanger sequencing confirmed the presence of all variants listed in Supp. Table **S1**  Supplementary Information 1

Genes (5): COCH CDH23 GJB2 USH2A KCNQ4
Column: 41598_2021_99007_MOESM2_ESM.xlsx-Sheet1-Unnamed_1
Caption: variants, which were classified as pathogenic or likely pathogenic variants in ClinVar (Supp. Table **S2**)  Supplementary Information 2

Paper: PMC8484668
